Paper: PMC8160726
Gene lists read by software from the paper's tables and supplementary files (Rummagene). Names were converted to human gene symbols, whatever the organism studied; row order is not kept.

Column: genes-12-00785.nxml--Gene_OMIM
Genes (6): CFTR, CPA1, CTRC, PRSS1, SPINK1, TRPV6
